Paper: PMC9194998
Source: Rummagene, which extracts columns of genes from supplementary tables. Genes are given as human symbols even where the study used another organism, and not in the table's order.

Column: fvets-09-897740.nxml--Unnamed_1
Caption: chemokine signaling pathway, JAK-STAT signaling pathway and NF-kappa B signaling pathway were showed in **Table 1**  Relationships between miRNAs and inversely correlated target genesDownregulationCCR1THPOTNFRSF8LEPRMAPK12IL-12IL-1TNFRSF11BUpregulationPDGFBADCY7LIFCCL20GRK1IL-27TRAF2CXCL16VCAM1
Genes (16): ADCY7, CCL20, CCR1, CXCL16, GRK1, IL1B, IL27, LEPR, LIF, MAPK12, PDGFB, THPO, TNFRSF11B, TNFRSF8, TRAF2, VCAM1
